Paper: PMC7912808
Source: Rummagene, which extracts columns of genes from supplementary tables. Genes are given as human symbols even where the study used another organism, and not in the table's order.

Column: biomedicines-09-00142-s001.xlsx-Sheet1-Name
Caption: Click here for additional data file
Genes (943): A1CF, AAMP, ABCC3, ABCC8, ABCG1, ABCG2, ACER2, ACOT8, ACTG2, ACY1, ACY3, ADA2, ADAMTS15, ADAP1, ADGRE2, ADGRE5, ADGRV1, ADH6, ADRA2A, AGMAT, AGR2, AKAP1, AKAP19, AKR7L, ALPG, AMH, AMN, AMPD1, ANAPC15, ANKRD18B, ANKS4B, ANXA13, AOC1, AOPEP, APOA4, APOB, APOBEC1, APOBEC3B, APOL1, APOL2, APPL1, AQP10, ARFGEF3, ARHGAP26, ARL14, ARPC1B, ARPIN-AP3S2, ARSL, ASB4, ASF1A, ASL, ASPA, ASPRV1, ATAD2B, ATP2A3, ATP2C2, ATP7B, ATP8B1, AXDND1, B3GALT5, BAG4, BAMBI, BARX2, BCAS1, BCL2L15, BCLAF1, BEST4, BFAR, BHLHE41, BICD2, BLTP1, BMP8B, BOLL, BRD7, BRDT, BRMS1, BST2, BTBD3, BTD, BTG3, BTNL3, C11orf24, C11orf86, C12orf75, C15orf61, C16orf89, C18orf63, C19orf38, C1R, C1S, C21orf58, C2orf66, C3orf70, C6orf58, C8orf58, C9orf43, C9orf72, CA7, CA9, CACNA2D1, CALML4, CAPN12, CAPN6, CAPN8, CARD10, CASP14, CASP3, CAVIN2, CAVIN3, CBLC, CCDC12, CCDC125, CCDC170, CCDC59, CCDC68, CCL22, CCL26, CD177, CD1E, CD36, CD3D, CD3E, CD3G, CD47, CD79A, CD96, CDC25B, CDH17, CDH26, CDHR2, CDHR5, CDK15, CDK6, CDR2L, CDSN, CDX1, CDX2, CEL, CENPB, CENPC, CEP19, CEP97, CES3, CFAP69, CFTR, CGB7, CHAC1, CHD9, CHDH, CHGA, CHGB, CHKA, CHRNA7, CHST5, CILP, CKB, CLC, CLDN15, CLDN2, CLEC18A, CLEC18C, CLEC2B, CLEC4G, CLK4, CLN3, CLPS, CLRN3, CMPK2, CNN1, CNR2, CNRIP1, COA1, COG8, COL1A1, COL4A2, COL6A1, COLGALT1, CPA1, CPA2, CPA4, CPPED1, CPVL, CR1, CRACDL, CRACR2B, CRB1, CROT, CT83, CTRB1, CTRB2, CTSG, CTTNBP2, CUZD1, CWC25, CXCL1, CXCL10, CXCL2, CXCL5, CXCL6, CXCL9, CYP1A1, CYP2C19, CYP2C9, CYP4F12, DAB2, DACH1, DAPK2, DAPP1, DAZ2, DBP, DCDC2, DCTD, DEFA5, DEFB103A, DEFB103B, DEFB4A, DEFB4B, DES, DHX16, DIO2, DISC1, DISP2, DNAAF4, DNAH2, DNAJC21, DNAJC22, DNAJC30, DNAJC8, DNAJC9, DOC2B, DRC12, DUSP11, DUSP4, DXO, DYRK4, ECT2L, EEA1, EED, EFHD2, EFNA2, EGFR, ELAPOR1, ELAPOR2, EMC2, ENTPD2, ENTPD5, EPB41L4B, EPCAM, EPS8, ERN2, ERRFI1, ESPN, F2RL2, F5, FABP4, FADS2, FAM161B, FAM171A1, FAM43A, FANCI, FAXDC2, FBLIM1, FBP1, FCGBP, FCGR2C, FCGRT, FER1L6, FFAR2, FGFBP2, FGFR4, FGL2, FHIP1B, FHL2, FIBIN, FIRRM, FLG, FLNC, FLVCR2, FMO5, FMOD, FOXE1, FSCN1, FSIP2, FST, FUT4, FXR1, GADD45A, GAL3ST1, GALM, GALNT10, GALNT7, GAS2, GATA4, GBA3, GBP3, GCA, GCNT3, GCSAML, GFER, GGTLC3, GHRL, GIP, GJB1, GLDN, GLYCTK, GMPPA, GMPR, GNA11, GNB2, GNG7, GNGT1, GOLGA6L9, GOLIM4, GOLT1A, GP2, GPA33, GPD1, GPR132, GPR183, GPR26, GPR35, GPRIN2, GPSM1, GPSM2, GPSM3, GRAMD1B, GRIN2A, GRIN2D, GRK5, GSDMB, GSDMD, GTPBP10, GUCA2A, GUCA2B, GUSB, H1-3, HAPLN1, HASPIN, HBB, HCLS1, HEATR3, HEMGN, HEPH, HES6, HGD, HHIP, HID1, HIP1R, HKDC1, HMBOX1, HMGA2, HNF1A, HNF4A, HOGA1, HOXA10, HOXA13, HOXA9, HOXB7, HOXC10, HOXC11, HP, HPCAL1, HPGD, HSD11B2, HSD17B2, HSPA4L, HTR1D, HTR2A, HTR3B, HYAL1, ICA1, ID2, IFI16, IFI27L2, IFI44L, IFI6, IFIT1, IFIT2, IFIT3, IFITM3, IGF2BP2, IGF2BP3, IGFBP3, IGFBP4, IL17REL, IL19, IL1R2, IL1RAP, IL32, IL33R, IL7R, IMPG1, INF2, ING2, IPMK, IQGAP2, IRAK4, ISG15, ITGA3, ITGB4, ITLN1, ITPK1, KBTBD11, KCND3, KCNH6, KCNH8, KCNJ11, KCNJ16, KCNK16, KCNK3, KCNMA1, KCTD1, KCTD13, KDELR3, KEL, KIAA1549, KIF27, KLC4, KLHL15, KLHL35, KLRK1, KMT5A, KNSTRN, KRT18, KRT34, KRT74, KRT76, KRT8, KRTAP9-4, LAMA3, LAMA4, LAMB2, LAMC2, LAMP3, LAYN, LCE3D, LCE3E, LDB1, LDB2, LDHD, LDLRAD2, LEFTY1, LFNG, LGALS2, LGALS4, LGALS9B, LGALS9C, LGR6, LHX1, LIN54, LPAR6, LRFN4, LRG1, LRRC14B, LRRC25, LRRC66, LRRFIP2, LRRTM4, LTB4R2, LTK, LURAP1, LY6G5B, LY96, LYPD4, LYPD8, MACROD2, MAMDC4, MAML2, MAPRE2, MARK1, MARVELD3, MAST3, MAZ, MBOAT1, MCM2, MCRIP2, MEAF6, MED4, MED7, MEF2A, MEP1A, METTL1, METTL5, MEX3C, MISP, MLLT10, MLN, MLPH, MMP1, MMP15, MOB3B, MOGAT3, MORC4, MPZL2, MRFAP1L1, MRPL13, MRPL32, MS4A1, MS4A2, MSLN, MSMB, MST1R, MT-CO1, MT-CO2, MT1E, MT1H, MT2A, MTMR11, MTO1, MTTP, MTX3, MUC17, MUC3A, MUC5AC, MUCL1, MX1, MX2, MXRA5, MYH11, MYL4, MYO15B, MYO1A, MYO7B, MYOZ1, MYRFL, NAGPA, NAV3, NBPF10, NBPF20, NCOA1, NCOA7, NCR1, NEK1, NEK6, NEURL1, NHERF2, NME9, NMUR2, NOAZFP, NOL11, NOM1, NOS2, NOSTRIN, NOVA2, NPAP1, NPIPB12, NRARP, NRN1L, NRP2, NT5E, NUP153, NUTM2B, OAS2, OCIAD2, ONECUT2, OR10H5, OR5AU1, OR6B1, OR8H1, OTC, OTUD1, OTUD4, OTULINL, OXCT1, P2RX1, P2RY11, PADI2, PAFAH2, PAG1, PAIP2B, PAK5, PALLD, PALMD, PARD6A, PARD6B, PARG, PAX6, PBDC1, PBLD, PCDHA1, PCED1B, PCF11, PCSK1N, PDE1A, PDIA2, PDIA4, PEG3, PFDN1, PFDN4, PFKFB3, PGA3, PGA5, PGGHG, PGPEP1, PHC1, PHF10, PHGR1, PHKG1, PHLDA2, PIEZO2, PIGBOS1, PIPOX, PIR, PITPNB, PLA2G2A, PLA2G4E, PLAAT3, PLAT, PLAUR, PLCB1, PLCB3, PLCE1, PLCXD1, PLEK2, PLEKHB1, PLEKHH2, PLOD3, PMAIP1, PMP2, PNLIPRP1, PNLIPRP2, PNPLA3, PNPLA8, POGLUT3, POLR2J2, POTEI, PPIL3, PPM1A, PPP1CC, PPP1R14D, PPP1R16A, PPP1R1B, PPP1R36, PPWD1, PRAC2, PRDM7, PRKAR1A, PRKCA, PRKG1, PRLHR, PRMT2, PRMT3, PRMT7, PROM1, PROSER2, PROX1, PRR13, PRR15L, PRR9, PRRT2, PRSS1, PRSS2, PRSS33, PRUNE2, PRXL2B, PSMA5, PSMD14, PTGER3, PTHLH, PTPN22, PTPRJ, PTPRS, PURB, PUS7L, PVR, PYGB, R3HDM2, RAB27A, RAB37, RAB38, RAB3B, RAB42, RAB44, RABAC1, RABGGTA, RADX, RAF1, RANBP1, RANBP17, RASA4, RASGRP3, RBMS2, RBPMS2, RCC2, RCN3, REG3A, REG3G, REG4, RETREG1, RFLNA, RGS2, RHO, RHOC, RHOF, RHOU, RIC3, RILP, RIMKLA, RIN3, RNASE2, RNF14, ROR2, RPGRIP1L, RPL17-C18orf32, RPL23A, RPS10-NUDT3, RRP15, RTN4R, RUFY2, RUNX1T1, S100A7, S100A7A, SACK1D, SAMD13, SCAPER, SCUBE2, SCUBE3, SELE, SELENBP1, SELENOM, SEMA3A, SEMA3B, SEMA3C, SEMA3D, SEMA4G, SEMA6A, SEMA7A, SERPING1, SESN2, SGCD, SH2B3, SH3KBP1, SIGLEC8, SIK1, SLAMF7, SLC12A7, SLC16A8, SLC17A4, SLC22A1, SLC22A5, SLC25A30, SLC26A3, SLC29A3, SLC30A7, SLC35A3, SLC39A5, SLC41A2, SLC43A1, SLC45A4, SLC4A4, SLC51B, SLC5A12, SLC67A1, SLC6A12, SLC6A19, SLC6A20, SLC75A1, SLC9A1, SLC9A3, SLC9A9, SLC9B1, SLX1A, SMAD6, SMC2, SMC3, SMIM22, SMIM24, SMIM31, SMIM32, SMIM41, SMPD2, SMPD3, SNORC, SNRPF, SORBS2, SOX7, SPAG16, SPDEF, SPEGNB, SPINK4, SPIRE2, SPRR2F, SRCIN1, SREK1, SRI, SRRM4, SSH1, SST, SSTR1, SSX5, STAP1, STARD10, STARD5, STK33, STXBP5L, SUB1, SUCNR1, SUCO, SULT1A1, SULT1A2, SULT1B1, SULT1C2, SULT1E1, SVBP, SVIL, SVIP, SYCE2, SYNCRIP, SYNPO2L, SYP, TAL2, TAMM41, TBC1D10A, TBC1D3L, TBCA, TBX3, TCEAL7, TCIRG1, TCTA, TCTN1, TEKT5, TEP1, TEX11, TFCP2L1, TFPI, TGM5, THOC1, TIAM1, TICAM2, TIMP1, TIMP4, TLDC2, TLN2, TM4SF4, TM4SF5, TM6SF1, TM6SF2, TMCC3, TMEM11, TMEM120B, TMEM139, TMEM164, TMEM170A, TMEM191C, TMEM209, TMEM229B, TMEM238L, TMEM253, TMEM263, TMEM53, TMEM86B, TMEM97, TMEM98, TMPRSS15, TMPRSS5, TMT1B, TNFRSF11A, TNFSF10, TNNI3K, TNS1, TOE1, TP53BP2, TP53I11, TP63, TPD52, TPGS1, TPM1, TPMT, TPPP3, TPSAB1, TPSB2, TRAF1, TRHDE, TRIM15, TRIM31, TRIM35, TRIM36, TRIM54, TRPM4, TSC22D2, TSNARE1, TSPAN10, TSPAN13, TSPAN3, TSPAN8, TTC38, TTLL6, TTR, TUBAL3, TUBB3, TVP23C, TXLNG, TYMP, UBE2L6, UCN3, UGT1A9, UGT2B11, UGT8, UQCC4, USP1, USP2, USP32, UTP6, VCX3A, VENTX, VIL1, VILL, VIPR1, VSIG1, VTN, VWA2, VWA8, WDR72, WDR86, WFS1, XAB2, XRCC4, ZBED6, ZBTB1, ZC3H8, ZCCHC7, ZCWPW1, ZDHHC14, ZFAND4, ZFP1, ZFP2, ZFPM1, ZG16, ZMAT4, ZNF235, ZNF302, ZNF354B, ZNF423, ZNF438, ZNF485, ZNF488, ZNF521, ZNF543, ZNF638, ZNF770, ZNF845, ZNF99, ZSWIM3
